Paper: PMC4193817
Source: Rummagene, which extracts columns of genes from supplementary tables. Genes are given as human symbols even where the study used another organism, and not in the table's order.

Column: pone.0109647.pdf-0-Cytokine
Genes (5): IL2, IL10, IL6, IL17A, IL4
